Paper: PMC5415957 (part 2 of 2)
Source: Rummagene, which extracts columns of genes from supplementary tables. Genes are given as human symbols even where the study used another organism, and not in the table's order.

Column: mmc1.xlsx-Supplementary_Data_3-Unnamed_0
Caption: of 35 million reads per sample. After quality trimming, 211.6 million high-quality reads remained (**Data S1**)  Data S1. Sheets S1–S7
Genes (15): CORO2B, ALDH5A1, IGFBP3, SV2A, KLHL8, EPB41L5, S100A16, ZDHHC18, GET1, PIP4K2C, ALDH4A1, CDH24, CACNG7, MPP2, EGR3

Column: mmc1.xlsx-Supplementary_Data_3-Unnamed_6
Caption: of 35 million reads per sample. After quality trimming, 211.6 million high-quality reads remained (**Data S1**)  Data S1. Sheets S1–S7
Genes (13): ZDHHC18, ALDH5A1, IGFBP3, CACNG7, GET1, CDH24, ALDH4A1, EPB41L5, MPP2, S100A16, CORO2B, PIP4K2C, EGR3

Column: mmc1.xlsx-Supplementary_Data_4-Unnamed_0; mmc1.xlsx-Supplementary_Data_4-Unnamed_1
Caption: of 35 million reads per sample. After quality trimming, 211.6 million high-quality reads remained (**Data S1**)  Data S1. Sheets S1–S7
Genes (39): BCL2L1, BAG3, TRAF3, CASP7, RELB, NFKBIB, BCL2L11, LTBP2, HIP1R, CARD10, BBC3, MCL1, LITAF, BCL9L, TNFRSF10A, FAF2, TRAF2, BCL7A, CARD11, C1QTNF6, TRAF5, BNIP3, FAS, TNFRSF10B, TNFRSF14, TBKBP1, LTBP1, LTBR, BOK, LTBP3, BCL2L13, TNFRSF21, BCL7B, HIPK2, APAF1, BAG6, HIPK3, NKIRAS2, TNFSF9

Column: mmc1.xlsx-Supplementary_Data_7-Unnamed_0; mmc1.xlsx-Supplementary_Data_7-Unnamed_6
Caption: of 35 million reads per sample. After quality trimming, 211.6 million high-quality reads remained (**Data S1**)  Data S1. Sheets S1–S7
Genes (29): CDH5, EPHB3, INA, MPP2, MESD, PLBD2, GABRA3, FKBP4, DUSP2, EGR3, KLHL8, GRIK5, PIP4K2C, ALDH5A1, TMEM178B, TTC9, FAM133A, DPYSL4, RAB11FIP4, EBI3, MAGEC2, PRDM1, ST3GAL5, CPOX, PCSK9, ABCC2, SV2A, ERG28, TCIM
